Paper: PMC8246384
Source: Rummagene, which extracts columns of genes from supplementary tables. Genes are given as human symbols even where the study used another organism, and not in the table's order.

Column: main.nxml--SMYD
Caption: In conclusion, all the data presented in this review (summarised in Figure 1 and **Table 1**)  Studies on SMYD proteins and the main findings related to immunologySMYD1SMYD2SMYD3SMYD4SMYD5
Genes (5): SMYD1, SMYD2, SMYD3, SMYD4, SMYD5
